Source: Rummagene, which extracts columns of genes from supplementary tables. Genes are given as human symbols even where the study used another organism, and not in the table's order.

Genes (1269): A2M AASDHPPT AASS ABCA2 ABCA8 ABLIM1 ACACB ACADSB ACLY ACOT11 ACOT7 ACP1 ACP5 ACSL3 ACSL6 ACTA2 ACTL6B ACTR10 ADAM23 ADAM28 ADAMTS1 ADCY1 ADCYAP1 ADD2 ADD3 ADGRG1 ADGRG3 ADH1B ADH5 ADK AEBP1 AGAP4 AHSA1 AIM2 AJAP1 AKAIN1 AKAP9 AKT3 AKTIP ALDH18A1 ALG1 ALG10 ALMS1 ALX4 AMER2 AMPH ANGPT1 ANGPT2 ANKRD34C ANKRD46 ANO3 ANP32B ANXA2 ANXA6 AP1S2 AP4S1 API5 APLNR APLP2 APOC1 APOL6 APOLD1 APOO AQP1 ARAP1 ARF4 ARFGEF1 ARG2 ARHGAP44 ARHGAP5 ARHGEF26 ARHGEF40 ARHGEF9 ARID5A ARL1 ARL6IP1 ARL8B ARMC9 ARMCX2 ARPC1A ARPC1B ARPP21 ARV1 ASAP3 ASF1A ASNS ASNSD1 ASTN1 ATN1 ATP10A ATP10B ATP11A ATP2B2 ATP2B3 ATP5F1A ATP5F1B ATP5F1C ATP5MC3 ATP5MJ ATP5PB ATP6AP1 ATP6AP2 ATP6V0B ATP6V0C ATP6V1A ATP6V1B2 ATP6V1C1 ATP6V1D ATP6V1E1 ATP6V1G2 ATP6V1H ATP8A2 ATP8B1 ATR ATRNL1 ATRX ATXN10 AVPR2 AZI2 AZIN1 B2M B4GALT6 B4GAT1 BABAM1 BABAM2 BAZ1A BBS7 BCAS2 BEX1 BEX3 BEX4 BEX5 BGN BLMH BMERB1 BMP2 BNIP1 BOK BPGM BRAP BRCA1 BRD2 BRPF1 BSN BTBD8 BTF3L4 BTN3A2 C18orf54 C1QBP C1QTNF1 C1orf21 C8orf88 CA12 CABP1 CACFD1 CACNA2D3 CACNG3 CALB1 CALM1 CALML4 CALY CAMK1G CAMK4 CAMSAP1 CAP2 CAPN3 CAPRIN1 CAPRIN2 CARD10 CARMIL1 CARTPT CASD1 CASP6 CASQ2 CAV1 CAVIN1 CBR4 CCDC184 CCDC81 CCK CCNB2 CCNG2 CCT4 CD200 CD44 CD74 CD99 CDC27 CDC40 CDC42 CDC42EP4 CDC42EP5 CDC50A CDH1 CDH5 CDK13 CDK18 CDK19 CDK7 CDKN2D CDS2 CEACAM5 CENPA CENPM CENPN CEP15 CEP350 CEP76 CEPT1 CFAP20 CFLAR CHAF1B CHCHD2 CHERP CHGB CHL1 CHN1 CHP1 CHST3 CHST6 CITED2 CLCN4 CLCN7 CLDN5 CLEC7A CLIC1 CLPP CMAS CMYA5 CNIH3 CNKSR2 CNP COL1A1 COL1A2 COL27A1 COL4A3 COL5A2 COL5A3 COLEC12 COPS3 COPS4 COPS5 COPS8 COTL1 COX7A1 COX7B COXFA4 CPD CPM CPQ CPSF6 CPT1A CRH CRNKL1 CRTAM CRYGS CRYM CSNK2A1 CSPG4 CSRP1 CT55 CTBP2 CTDSP1 CTDSP2 CTLA4 CTNNA2 CUL1 CXCL12 CXCL2 CXCR2 CYB561 CYBB CYBC1 CYCS CYFIP2 CYLD CYP4F12 CYRIB DAAM2 DBT DCAF6 DCN DCTN3 DCTN4 DDA1 DDAH2 DDB1 DDX1 DDX25 DECR1 DEF6 DEFA4 DEFB125 DENND2A DGUOK DHPS DHRS9 DHX57 DIMT1 DIP2A DLAT DLD DLG2 DLG3 DLGAP1 DMAC1 DNAAF11 DNAH17 DNAJA2 DNASE2B DNM1L DNM3 DOCK2 DOCK3 DOCK6 DOCK9 DPCD DPEP2 DR1 DRC3 DSTYK DUSP4 DYNC1I1 DYNC1LI1 DYNLL1 DYNLT3 DZIP3 EBLN2 ECHDC1 ECI1 ECM2 ECPAS EEF1D EEF1E1 EFCAB14 EFEMP2 EFHD1 EGR1 EGR4 EHBP1 EHD2 EID1 EIF5 EIF5B ELAVL1 ELAVL4 ELF4 ELK3 ELMO2 ELOC EMC7 EMID1 EMP3 ENC1 ENDOD1 ENG ENO2 ENTPD1 ENTPD3 EP400 EPCIP EPHA2 EPHA3 ERBIN ERC2 ERG28 ESRRG ETFDH ETNK1 EXOSC5 EXTL2 EZR FABP3 FADS2 FAM107A FAM111A FAM162A FAM181B FAM193B FAM234B FAM3C FAM53B FAR2 FBXL3 FBXO3 FBXO6 FBXW12 FBXW7 FCGRT FDFT1 FGF14 FGF9 FGR FHOD3 FIBP FKBP1B FLCN FLI1 FLT1 FMNL3 FMO5 FN1 FNBP1 FNIP1 FOSB FOXC1 FOXD1 FOXN3 FOXO1 FRMD4A FUT7 FYCO1 G3BP2 GABRA1 GABRA2 GABRA5 GABRG2 GALNT10 GALNT14 GAP43 GAS2L1 GBP1 GBP2 GCAT GDAP1 GDE1 GDF15 GET1 GFAP GGCX GHITM GJA4 GLI3 GLMN GLOD4 GLRB GLS GMDS GNA14 GNAL GNB5 GNG11 GNG3 GOLGA4 GOLIM4 GOSR2 GOT1 GOT2 GPER1 GPR20 GPR22 GPR37 GPR4 GPR88 GPRASP1 GPRASP3 GRB10 GRIA1 GRIK3 GRIN1 GRM1 GRPEL1 GSN GSPT1 GSTA4 GTF2E2 GTPBP4 GTSE1 GUCY1B1 GYG1 HACD3 HAUS2 HAUS5 HCCS HDAC7 HEATR1 HELZ2 HEY2 HGF HIBADH HIF3A HIGD1B HINT1 HIP1R HIPK2 HLA-DMB HLA-DRB4 HLA-E HLF HMGCR HNRNPA0 HNRNPDL HOPX HPCA HPRT1 HS6ST3 HSD17B3 HSD17B7 HSP90AB1 HSPA4 HSPB2 HSPD1 HSPH1 HTR2A ICAM5 ID4 IDH3A IDH3G IER2 IFI16 IFITM1 IGFBP5 IGFBP7 IGFLR1 IGSF6 IGSF9B IL13RA1 IL15 IL1R1 IL4R IL9R IMP3 INA INPP4A INPP5F IP6K3 IQGAP1 IRAK3 IRF1 ISCA1 ISYNA1 ITFG1 ITGA5 ITGA6 ITGAX ITGB1 ITGB4 ITGB5 ITGB8 ITPKB ITPRIP ITPRIPL2 JADE1 JAG1 JAK1 JAM3 JCAD JOSD2 JUND KALRN KANK2 KANK3 KATNB1 KCNAB1 KCNE4 KCNJ6 KCNQ1 KCNS3 KCNV1 KDM5B KDM5D KDM6B KHNYN KIF13B KIF1C KIF3C KIF9 KIFAP3 KIFBP KIRREL1 KLF2 KLHDC2 KLHL17 KLK13 KLK2 KMT2A KPNA2 LAMA4 LAMC3 LAMP2 LAMTOR3 LARP4B LCAT LDB2 LDB3 LDHA LDLRAP1 LDOC1 LETMD1 LGALS8 LGI1 LIG4 LILRA4 LIMA1 LIN28B LIN7C LMBRD2 LMNA LMO4 LPCAT4 LPP LRFN5 LRP12 LRRC32 LRRFIP1 LSM3 LSR LTF LUC7L3 LYL1 LYN LZTFL1 LZTS2 MAB21L2 MACF1 MAD2L1 MAFF MAFK MAGI1 MAGIX MAN1A1 MAP2 MAP2K1 MAP2K4 MAP3K11 MAP4 MAPK1 MAPK9 MAPKAPK2 MAPKAPK3 MAPRE3 MARK1 MBTPS1 MCAM MCPH1 MDH1 MDM2 MECOM MED13L MED14 MEST METRN MFAP4 MICAL2 MICALL1 MICALL2 MIIP MINDY1 MKKS MKRN3 MLC1 MLLT11 MOAP1 MOB3B MOB4 MOBP MOCS2 MOXD1 MPZ MPZL2 MRC2 MRPL15 MRPL16 MRPL3 MRPL34 MRPL39 MRPL42 MRPS12 MRPS22 MRPS23 MSH2 MSI2 MT1F MT1H MTCH2 MTHFD1 MTPAP MTUS1 MTX2 MUC1 MVB12A MX2 MYH11 MYH9 MYLK MYO10 MYO16 MYO3A MYOM1 MYRF MZT2B NACC2 NAE1 NAIP NAP1L2 NAPA NARS2 NAV2 NCALD NCAM2 NDE1 NDFIP1 NDRG4 NDUFA7 NDUFAB1 NDUFB5 NDUFB6 NDUFS3 NDUFV2 NECAP1 NEDD9 NEFL NELL2 NES NETO2 NEUROD1 NEUROD6 NFASC NFAT5 NFKBIA NFYB NIF3L1 NKTR NKX2-2 NLN NME1 NMNAT2 NMUR2 NNT NOL4 NOP16 NPAS3 NPTX2 NPTXR NR3C2 NR5A2 NRG1 NRIP2 NRN1 NRXN1 NRXN3 NSF NSG2 NSUN6 NTRK3 NUDT4 NUDT9 NUP58 NUPR1 NUTM1 NVL NXN OAT OCRL OGDH OGDHL OLFML1 OMD OPA1 ORC3 OTUD3 OXCT1 OXR1 P3H2 P3H4 PABPC3 PACS2 PADI2 PAFAH1B1 PAIP2 PALD1 PALS1 PAM PAPOLA PARD3 PAX3 PBXIP1 PCBP1 PCBP2 PCBP4 PCCA PCDH8 PCED1B PCLO PCMT1 PCMTD1 PCSK2 PCYOX1L PDCD6 PDGFRB PDHA1 PDHB PDHX PDLIM3 PDLIM4 PDZD2 PECAM1 PEX11B PEX19 PEX3 PFKM PFN2 PGAP4 PGF PGGHG PGK1 PGRMC1 PHLPP1 PI4KA PIERCE1 PIK3R4 PIP4K2C PLAT PLCL2 PLEKHA4 PLEKHB1 PLEKHF1 PLEKHG3 PLEKHH1 PLGRKT PLK2 PLPBP PLXDC2 PLXNB1 PMAIP1 PMEPA1 PMFBP1 PMP2 PNISR PNPLA4 POLH POLR1B POLR2K POLR3K POP4 PPFIA1 PPID PPIH PPP1R12A PPP1R2 PPP1R7 PPP2CA PPP3CA PPP3CB PPP3R1 PPP6R2 PRDM9 PRDX2 PRELP PREPL PRKAR1A PRKD2 PRNP PRPF4 PRPS1 PRR11 PRR36 PSD4 PSMA1 PSMA5 PSMB2 PSMB3 PSMB4 PSMD6 PSMD8 PSME3 PTBP1 PTGDR2 PTGR1 PTMA PTPRB PTPRF PTPRN2 PTPRO PTPRT PXDC1 PZP QKI R3HDM1 RAB12 RAB13 RAB1A RAB22A RAB3C RABGGTB RAC1 RAD50 RAD51C RAD54L2 RAI14 RALB RALYL RAMP2 RAN RANBP1 RANBP6 RAP1GDS1 RAP2C RAPGEF3 RAPGEFL1 RARRES2 RARS2 RASA1 RASAL2 RASEF RASGRP3 RASL12 RBL1 RBPMS RDH11 RECQL REEP1 RFK RFX4 RFXAP RGS17 RGS4 RGS7 RHBDF2 RHD RHEB RHOB RHOC RHOD RHOF RHOG RHOQ RIMBP2 RIOK2 RIOK3 RLIG1 RNASE1 RNF14 RNFT2 RNMT RNPEPL1 ROMO1 RPA3 RPH3A RPRD1A RPS16 RPS6 RRAD RRAGA RRAGB RRAS RSL24D1 RTCA RTL8C RTN1 RTN3 RUNX3 S100A4 SAMD5 SAP18 SASH1 SCAF11 SCAF4 SCAI SCARB1 SCD SCG2 SCG3 SCN3B SCN8A SCRIB SDCCAG8 SDF2L1 SEC23A SECISBP2L SEL1L SELENOP SELENOT SELPLG SEMA3F SEMA4C SERPINA3 SERPINB1 SERPINB6 SERPINI1 SERTM1 SEZ6L SF1 SF3A2 SH3GL2 SHANK2 SHQ1 SIAH2 SIRT3 SIVA1 SKIC8 SKP1 SLC12A4 SLC12A5 SLC12A7 SLC14A1 SLC16A5 SLC17A6 SLC17A7 SLC19A1 SLC1A1 SLC25A12 SLC25A16 SLC25A37 SLC25A4 SLC2A13 SLC35B1 SLC35E1 SLC38A3 SLC44A1 SLC4A2 SLC4A4 SLC60A1 SLC6A12 SLC6A2 SLC6A8 SLC7A2 SLC7A8 SLC9A6 SLC9A9 SLC9D1 SLCO1A2 SLCO2B1 SLITRK3 SLITRK5 SMARCA2 SMARCA4 SMC5 SMIM8 SMOX SMTN SNAP25 SNAP91 SNCA SNCB SNN SNRPB2 SNU13 SNX10 SNX3 SOD1 SORBS1 SORBS2 SORCS3 SOX10 SP100 SP110 SPAG9 SPARC SPCS1 SPEN SPINT2 SPPL2A SPSB3 SRPK2 SRPRB SRPX2 SRRM2 SSH3 SSPN SST SSX2IP ST3GAL3 ST6GALNAC5 ST8SIA5 STAG1 STAG2 STC1 STEAP3 STK16 STK17B STK24 STMN2 STMN3 STON1 STRAP SUB1 SUCLG2 SUPT4H1 SUSD4 SV2B SVOP SYBU SYDE1 SYNE1 SYNJ1 SYP SYT1 TAAR9 TAC1 TAFA1 TAGLN TAGLN2 TAGLN3 TAL1 TASP1 TBL1X TBX2 TBX3 TBXA2R TCEAL1 TCEAL8 TCF3 TCF4 TCF7L1 TCIRG1 TCP11L1 TDP2 TEF TERF2IP TES TEX30 TF TFAP2C TFEB TFF3 TFG TFR2 TGFB1I1 TGFBR3 TGIF2 THNSL1 THRA TIMM17A TIMP3 TJAP1 TJP2 TLE3 TLL2 TLN2 TM2D1 TM2D3 TM9SF2 TMC6 TMC7 TMEM126B TMEM144 TMEM158 TMEM178B TMEM208 TMEM242 TMEM35A TMEM41B TMEM70 TMOD1 TMPO TNFAIP2 TNFRSF10B TNFRSF1B TNFRSF25 TNFRSF9 TNIP2 TNPO1 TNS1 TNS3 TOB2 TOMM20 TOX3 TPD52 TPR TRA2A TRAF1 TRAF3IP3 TRAK1 TRAPPC11 TRAPPC3 TRH TRHDE TRIM32 TRIM36 TRIM37 TRIP12 TRMT5 TSC22D4 TSN TTC28 TTC31 TTL TUBB3 TUBB4B TUBB6 TUBG2 TUSC3 TXN TXNDC9 TYRO3 TYROBP UACA UBE2G1 UBE2M UBE3A UBL3 UBXN4 UCHL1 UCP2 UFSP2 UGP2 UNC13A UQCRC1 UQCRC2 UQCRFS1 USO1 USP34 USP9Y VAMP5 VAV3 VCAN VDAC1 VDAC3 VEZF1 VIM VPS35 VPS37A VPS8 VSNL1 VTI1B WAS WASF1 WDHD1 WDR37 WDR7 WDTC1 WIF1 WNK1 WNT16 WNT5A WSB1 WWTR1 XPO7 XRCC5 XRCC6 YAF2 YBX3 YES1 YIPF4 YME1L1 YTHDF2 YWHAB YWHAH YWHAZ ZBBX ZBTB16 ZBTB20 ZC2HC1C ZC3H15 ZC3H7B ZCCHC24 ZDHHC4 ZEB2 ZFAND6 ZFP36 ZFP36L2 ZFX ZHX3 ZMAT4 ZMYM2 ZNF160 ZNF184 ZNF207 ZNF333 ZNF484 ZNF500 ZNF611 ZNF615 ZNF701 ZNF710 ZNF721 ZNF804A ZXDA
Column: 41598_2018_20959_MOESM2_ESM.xlsx-supplementary_Table_S1-Unnamed_1
Caption: Supplementary Dataset 1

Genes (198): AASS ABCA2 ABLIM1 ACACB ACP5 ACTA2 ADH1B AIM2 ANGPT1 ANGPT2 APLNR AQP1 ARAP1 ARHGEF26 ARPC1B ASAP3 AVPR2 B2M BMP2 BRCA1 CALML4 CARD10 CASP6 CAV1 CCNB2 CD44 CD74 CD99 CDH1 CDH5 CDS2 CFLAR CLDN5 CLEC7A COL1A1 COL1A2 COL27A1 COL4A3 COL5A3 COLEC12 CPT1A CTBP2 CTLA4 CXCL12 CXCL2 CXCR2 CYBB CYLD DBT DCN DNASE2B DOCK2 ECI1 EEF1D EHD2 ENTPD1 EPHA2 ERBIN EZR FADS2 FGR FLI1 FLT1 FN1 FOXO1 GBP1 GBP2 GNG11 GRM1 GSN GTSE1 HDAC7 HGF HLA-DMB HLA-DRB4 HLA-E HSPB2 ID4 IFI16 IFITM1 IL13RA1 IL15 IL1R1 IL4R IL9R IP6K3 IQGAP1 IRAK3 ITGA5 ITGA6 ITGAX ITGB4 ITGB5 ITGB8 ITPKB JAG1 JAM3 JUND KCNQ1 KLF2 KMT2A LAMA4 LAMC3 LAMP2 LDLRAP1 LILRA4 LMNA LYL1 LYN MAGI1 MAPKAPK2 MDM2 MECOM MICALL2 MPZ MRC2 MT1F MT1H MVB12A MYH11 MYH9 MYLK MYO10 NAIP NFASC NFKBIA NTRK3 NUPR1 OGDH PARD3 PAX3 PDGFRB PECAM1 PGF PHLPP1 PLAT PLXNB1 PMAIP1 PRDM9 PRKD2 PSD4 PTMA PTPRB RAB13 RAMP2 RAPGEF3 RASGRP3 RBL1 RHOD RHOG RHOQ RPS6 RRAS RUNX3 SCARB1 SCD SCRIB SELPLG SEMA3F SEMA4C SERPINB1 SERPINB6 SLC38A3 SLC4A2 SLC4A4 SLCO1A2 SORBS1 SP100 SSH3 STAG1 STAG2 STEAP3 SUCLG2 TBXA2R TCF3 TCF7L1 TCIRG1 TF TGIF2 TIMP3 TJAP1 TJP2 TNFRSF10B TNFRSF1B TNFRSF9 TPR TRAF1 TUBB6 TYROBP VCAN VIM WAS WNT16 WWTR1 YBX3 YES1 ZBTB16 ZFP36
Column: 41598_2018_20959_MOESM2_ESM.xlsx-supplementary_Table_S3-Unnamed_3; 41598_2018_20959_MOESM2_ESM.xlsx-supplementary_Table_S3-Unnamed_4
Caption: Supplementary Dataset 1

Genes (282): ACADSB ACLY ACP1 ACSL3 ACSL6 ADCY1 ADCYAP1 ADH5 ADK AKT3 ALDH18A1 ALG1 AMPH AP1S2 AP4S1 ARG2 ARHGAP5 ARPC1A ASNS ATP2B2 ATP2B3 ATP5F1A ATP5F1B ATP5F1C ATP5MC3 ATP5PB ATP6AP1 ATP6V0B ATP6V0C ATP6V1A ATP6V1B2 ATP6V1C1 ATP6V1D ATP6V1E1 ATP6V1G2 ATP6V1H ATR BABAM1 BABAM2 BCAS2 BEX3 BPGM BRAP CACNA2D3 CACNG3 CALM1 CALY CAMK1G CAMK4 CCNG2 CDC27 CDC40 CDC42 CDK7 CDKN2D CEPT1 CMAS COX7A1 COX7B COXFA4 CPSF6 CRH CRNKL1 CSNK2A1 CTNNA2 CUL1 CYCS CYFIP2 DCTN4 DDB1 DGUOK DLAT DLD DLG2 DLG3 DLGAP1 DNAJA2 DNM1L DNM3 DUSP4 DYNC1I1 DYNC1LI1 DYNLL1 ECHDC1 EGR1 ELAVL1 ELMO2 ELOC ENO2 ENTPD3 EPHA3 EXOSC5 FABP3 FAR2 FBXO6 FBXW7 FGF14 FGF9 FOSB GABRA1 GABRA2 GABRA5 GABRG2 GCAT GLI3 GLS GMDS GNA14 GNAL GNB5 GNG3 GOT1 GOT2 GRIA1 GRIN1 GSPT1 GSTA4 GTF2E2 GTPBP4 GUCY1B1 HEATR1 HMGCR HPRT1 HSP90AB1 HSPA4 HSPD1 HSPH1 HTR2A IDH3A IDH3G IMP3 INPP4A ITGB1 JAK1 KCNJ6 KPNA2 LAMTOR3 LDHA LIG4 LPCAT4 LSM3 MAD2L1 MAN1A1 MAP2K1 MAP2K4 MAPK1 MAPK9 MBTPS1 MDH1 MED14 MSH2 NAE1 NAPA NARS2 NCAM2 NDUFA7 NDUFAB1 NDUFB5 NDUFB6 NDUFS3 NDUFV2 NEFL NFYB NME1 NRG1 NUDT9 NVL OAT OCRL OGDHL ORC3 OXCT1 PAFAH1B1 PALS1 PCBP1 PCCA PCLO PDHA1 PDHB PEX11B PEX19 PEX3 PFKM PFN2 PGK1 PI4KA PIK3R4 PIP4K2C PLK2 PNPLA4 POLR2K POLR3K POP4 PPIH PPP1R12A PPP2CA PPP3CA PPP3CB PPP3R1 PRKAR1A PRNP PRPF4 PRPS1 PSMA1 PSMA5 PSMB2 PSMB3 PSMB4 PSMD6 PSMD8 PSME3 PTPRF RAB1A RAC1 RAD50 RAD51C RALB RAN RANBP1 RAP2C RARS2 RASA1 RASAL2 RDH11 RFXAP RHEB RIOK2 RNMT RPA3 RRAGA RRAGB RTN3 SAP18 SEC23A SHANK2 SIRT3 SKIC8 SKP1 SLC12A5 SLC17A6 SLC17A7 SLC1A1 SLC25A4 SLC9A6 SNAP25 SNCA SNRPB2 SNU13 SOD1 SST SSX2IP SYNJ1 SYT1 TFG TLN2 TRIM32 TRIM37 TRIP12 TUBB3 TUBB4B TUSC3 TXN UBE2G1 UBE2M UBE3A UCHL1 UGP2 UNC13A UQCRC1 UQCRC2 UQCRFS1 VAV3 VDAC1 VDAC3 WASF1 WIF1 WNT5A XRCC5 XRCC6 YWHAB YWHAH YWHAZ
Column: 41598_2018_20959_MOESM2_ESM.xlsx-supplementary_Table_S4-Unnamed_3; 41598_2018_20959_MOESM2_ESM.xlsx-supplementary_Table_S4-Unnamed_4
Caption: Supplementary Dataset 1

Genes (310): ABCC12 ACACB ACAP2 ACVR1C ADAMTS17 ADAMTS19 ADGRF4 ADGRG4 ADGRG6 ADPRHL1 AKNAD1 ALG10 AMER3 ANKAR ARID2 ARL10 ARPP21 ASB11 ASB16 ATG9B ATM ATOH7 AXDND1 B3GNT6 B3GNT7 BCL2L11 BCL2L14 BEND7 BICD2 BNC1 BRS3 BRSK1 BRWD1 BRWD3 BTBD16 BTBD9 BTNL9 C11orf65 C4orf33 C5orf22 C5orf24 CABP4 CACNG6 CALHM4 CALR3 CAMKK1 CARD16 CASKIN1 CATSPER1 CATSPERT CBARP CBLL2 CCDC197 CCDC7 CCDC89 CCL5 CD200R1 CD300LF CD300LG CDC42SE2 CDK15 CDK8 CEP19 CFAP46 CFAP53 CILK1 CIMAP1A CLDN15 CLDN19 CLEC12A CNBD1 CNPY3 COP1 CORO6 COX6B2 CPA6 CRB2 CRYGN CRYZL1 CSF3R CXorf58 CYB5D1 CYP11B1 CYP2A6 DCAF4L2 DDX31 DEFB125 DEPDC4 DIP2A DIP2B DNAH11 DNAH6 DRC2 DSG2 DST DUSP19 DYDC1 ERC1 ERVV-1 EXOC3L2 EYA3 FAM117B FAM124A FANCB FGF13 FGF4 FLCN FOXP2 FRAS1 GAL3ST2 GARIN4 GARIN5B GARIN6 GAS2L2 GATA4 GIPC3 GJA10 GOLM2 GPR156 GRHL1 GRK7 GSC GTF2A1L H1-8 HIPK4 HTR3C IFNL1 IFNL2 IL11RA IL12RB1 IL27 IRF6 ITIH5 JAK1 JMJD6 KCNA6 KCNE4 KCNG4 KCTD18 KIF19 KLF11 KLHDC1 KLHL10 KLK8 LACC1 LEAP2 LETM2 LMLN LMNTD1 LRRN4 LSM14B LUZP1 MAB21L3 MAGEB18 MAGEB6 MAP3K6 MAPK1 MCMDC2 MEGF11 MFSD6L MIER3 MIPOL1 MSI2 MTBP MYOZ3 NAV3 NEDD1 NETO1 NEXN NFKBID NFX1 NIBAN3 NLRP11 NLRP5 NLRP6 NMNAT2 NOX5 NPHP3 NYAP1 OR5P2 OXER1 PABIR3 PANX2 PARP15 PCDHAC1 PCDHGA4 PDE7A PELO PHC3 PIGX PLCD3 PLCXD2 PNPLA1 PP2D1 PPP1R3B PROSER3 PRSS33 PRUNE2 PSKH2 PTCHD1 PTK6 PTPN11 PTPRC PXK PXT1 RAI1 RAPH1 RASEF RAX2 RBAK RBBP6 RDH10 RFX4 RICTOR RMDN2 RNFT2 RTL3 RTTN RXFP1 RXFP2 SCARB1 SDCCAG8 SDR9C7 SEC16B SEPSECS SERPINA12 SERPINB11 SERPINB12 SGCZ SH2D1B SH2D3C SIGLEC11 SLAMF6 SLC18A2 SLC23A3 SLC2A13 SLC39A5 SLC44A5 SLC5A3 SLCO6A1 SLFN5 SNRNP48 SOCS4 SPATA17 SPEF2 SRCAP SRSF12 SSTR3 ST7L STK38 STMN1 STON2 STOX1 SUOX SVEP1 SYN2 SYNRG SYTL5 TAF1L TAF8 TBATA TEAD1 TENT5D TEX55 TFAP2B THEM4 THRA TM2D3 TMEM106A TMEM182 TMEM266 TMX3 TNFRSF10A TNFRSF13C TRDN TRIOBP TRNT1 TSNARE1 TSSK3 TTC39C TVP23C TXNDC2 UMODL1 UROC1 USP28 VPS18 VTI1A VWA5B1 WBP2NL WDR62 WDR64 WFDC12 WFDC13 WFDC9 WNT9B WWP2 ZDHHC15 ZIM3 ZNF101 ZNF114 ZNF333 ZNF396 ZNF485 ZNF547 ZNF560 ZNF572 ZNF619 ZNF626 ZNF777 ZSCAN20
Column: 41598_2018_20959_MOESM2_ESM.xlsx-Supplementary_Table_S5-Unnamed_1
Caption: Supplementary Dataset 1

Genes (70): ADGRE2 ALDOA ALKBH6 ALOX12B AP1G2 ARHGDIA BCKDK CACNB1 CAMK1G CARMIL1 CHST6 COL26A1 COL5A2 CP CRACDL CSF3R CUX2 CYB561 DNM1 DSTYK ENG FANCA FCRLB FLAD1 FMNL3 GPSM2 GRIN1 HEATR1 HNRNPD HPS1 IDH3G IFI6 LRFN5 LRRC14 LRRC75A MAP6 MAT2B MCM5 MRPL41 NADSYN1 NSUN5 NTSR2 NUP58 OXLD1 POLR3A PRDX2 PRXL2B RANBP10 RAPGEFL1 RPS6 RTL8C SDF4 SH3GLB2 SLC17A7 SLC7A1 SMYD5 SPATA13 TERB1 TRIM38 UQCR11 VILL VPS28 VWF WDR1 WNT16 WRAP73 YJEFN3 YJU2 ZNF653 ZNRD2
Column: 41598_2018_20959_MOESM2_ESM.xlsx-Supplementary_Table_S5-Unnamed_5
Caption: Supplementary Dataset 1

Genes (2215): AAAS AAGAB AAK1 AASDHPPT AASS ABCB5 ABCC12 ABCD3 ABCF3 ABHD10 ABHD6 ABI2 ABRACL ABRAXAS1 ABRAXAS2 ABT1 ACACA ACACB ACAD9 ACADSB ACAT1 ACLY ACOT13 ACP1 ACP2 ACSL4 ACSL6 ACTB ACTL6B ACTL8 ACTN2 ACTR1A ACTR1B ACTR2 ACTR3B ACTRT3 ACVR1C ACVR2A ACVRL1 ACYP1 ADAM22 ADAM23 ADAM7 ADAM9 ADAMTS5 ADAMTSL1 ADARB1 ADCYAP1 ADD2 ADGRL1 ADH1C ADIRF ADSS2 ADTRP AEBP1 AFAP1L2 AFG3L2 AFTPH AGAP9 AGGF1 AGK AGMAT AGPAT2 AGRN AGTPBP1 AGXT AHDC1 AICDA AIDA AIF1 AIFM1 AK2 AK9 AKAIN1 AKAP6 AKIP1 AKIRIN2 AKT3 AKTIP ALAS1 ALB ALG1 ALG14 ALG2 ALKBH4 AMDHD1 ANAPC13 ANAPC5 ANAPC7 ANGPT2 ANKLE2 ANKMY1 ANKRD13C ANKRD29 ANKRD34C ANKRD50 ANKRD53 ANKRD54 ANO3 ANO4 ANXA7 AP1M1 AP1S1 AP1S2 AP5M1 APBA1 API5 APIP APLP2 APOA5 APRT APTX AQP11 ARF4 ARF5 ARG2 ARGLU1 ARHGAP20 ARHGAP23 ARHGAP25 ARHGAP26 ARHGDIA ARHGEF10 ARHGEF40 ARID1B ARID5B ARIH1 ARL1 ARL10 ARL3 ARL4D ARL6 ARMC10 ARMC9 ARMCX2 ARMCX4 ARMCX5 ARPC1A ARPC4 ARPC5L ARPP21 ARSB ARSG ASAH1 ASAH2B ASAP1 ASCC3 ASH2L ASMTL ASPSCR1 ATAD1 ATF5 ATF7IP2 ATG5 ATP11A ATP2B2 ATP2C1 ATP2C2 ATP5F1C ATP5MC3 ATP5MJ ATP5PB ATP6V0A1 ATP6V0C ATP6V1A ATP6V1B2 ATP6V1D ATP6V1G1 ATP6V1G2 ATP8A2 ATP9B ATR ATRN ATRNL1 ATXN10 ATXN2L AZI2 AZIN1 B3GALT1 B4GALNT1 B4GALT6 B4GALT7 BABAM2 BACE1 BAX BBS12 BBS7 BCAP29 BCAS2 BCAS4 BCAT1 BCLAF1 BCORL1 BDH1 BDNF BEND5 BET1L BEX5 BHLHE22 BIRC3 BLACAT1 BLMH BLOC1S2 BLTP1 BLVRA BMP8A BMPER BMPR2 BNIP1 BOD1L1 BORCS6 BPGM BPNT2 BRAF BRD7 BRD8 BRIX1 BRWD1 BTBD8 BTC BTF3L4 BTN2A1 BTN3A3 C10orf88 C17orf100 C18orf21 C18orf54 C1GALT1C1L C1QTNF4 C1orf53 C4B C4BPB C5orf34 C8orf34 C9 C9orf40 C9orf72 CABCOCO1 CABYR CACNB1 CACNB2 CACNG3 CADM3 CADM4 CADPS CALB1 CALHM1 CALHM6 CALM1 CAMK2A CAMK2D CAMKK1 CAMSAP1 CAMTA1 CAND1 CAPRIN1 CARD19 CARS1 CARTPT CASQ1 CBLN4 CCAR2 CCBE1 CCDC127 CCDC13 CCDC134 CCDC136 CCDC138 CCDC158 CCDC171 CCDC174 CCDC25 CCDC32 CCDC34 CCDC88A CCKBR CCL23 CCL8 CCNB1 CCNF CCNH CCNT2 CCNYL1 CCT5 CD200 CD24 CD2BP2 CD83 CD99L2 CDADC1 CDC16 CDC20B CDC27 CDC37L1 CDC42 CDC42SE2 CDC7 CDCP1 CDH22 CDH6 CDH8 CDK1 CDK14 CDK2 CDK7 CDKL1 CDKL5 CDKN2D CDKN3 CDPF1 CDS1 CDS2 CDYL2 CEACAM3 CEBPZOS CELF1 CENPF CENPK CENPN CEP112 CEP15 CEP43 CEP68 CEP83 CEP85 CERS6 CFAP184 CFAP20DC CFAP263 CFAP45 CFAP46 CFAP58 CFAP68 CFAP69 CFAP91 CFL1 CFLAR CGGBP1 CHAC2 CHAF1B CHCHD4 CHCHD7 CHD6 CHGB CHML CHMP2A CHMP6 CHRDL2 CHRNB2 CIAPIN1 CIDEC CIP2A CIRSR CISD1 CISD2 CLASP1 CLASP2 CLCF1 CLCN5 CLDN17 CLDND2 CLEC2L CLEC4E CLEC4G CLIP1 CLPP CLPTM1L CLRN3 CLUL1 CLVS1 CLYBL CMAS CMSS1 CNIH3 CNIH4 CNOT7 CNOT9 CNPY3 CNR1 CNTFR CNTN4 CNTN6 CNTNAP5 COA1 COA3 COA5 COA6 COG5 COL12A1 COL1A1 COL1A2 COL27A1 COL28A1 COMMD4 COMMD5 COPS3 COPS4 COPS5 COPS7A COPS8 COQ3 CORO1C CORT COX11 COX15 COX4I1 COX5B COX6B2 COX7C CPD CPNE4 CPSF3 CPSF6 CRBN CREB1 CREBBP CRH CRHR1 CRISPLD1 CROT CRYBA2 CRYM CRYZL1 CSHL1 CSRNP2 CSRNP3 CSTF2 CSTF2T CTDSPL2 CTLA4 CUL1 CUL2 CUL3 CUL4A CWH43 CXADR CXCR4 CYB5A CYB5D1 CYP2C8 CYP4V2 CYP4X1 CYRIA CYRIB CZIB DAGLB DAPP1 DAZAP2 DCAF12L2 DCAF13 DCAF4 DCAF5 DCAF8 DCC DCLK1 DCP1A DCTN2 DCTN4 DCTN6 DCTPP1 DCUN1D5 DDAH1 DDX10 DDX20 DDX25 DDX28 DDX42 DDX50 DDX51 DDX6 DENND1A DENND1B DENND5B DENR DEPDC1B DEPDC5 DFFA DGAT2 DGKE DGKI DGUOK DHCR24 DHDDS DHRS2 DHRS7 DHX29 DHX35 DHX57 DHX8 DIPK2B DIRAS1 DKK3 DLD DLG3 DLG4 DLGAP1 DLK1 DLL3 DMAC1 DMAC2L DMC1 DMXL2 DNAAF10 DNAAF2 DNAAF4 DNAH10 DNAH9 DNAI7 DNAJA2 DNAJA4 DNAJB4 DNAJB9 DNAJC12 DNAJC18 DNAJC19 DNAJC30 DNAJC6 DNAJC7 DNM2 DNM3 DNPH1 DNTTIP1 DNTTIP2 DOCK1 DOCK4 DOCK7 DOP1A DOP1B DPCD DPP10 DPP4 DPP6 DPP8 DPYS DR1 DRAM2 DSTN DTD1 DTNA DTX4 DUS4L DUSP4 DUSP6 DYDC2 DYNC1I1 DYNC2H1 DYNC2LI1 DYNLT5 DYRK1B DYRK4 DZANK1 DZIP3 EAF1 EBPL ECHDC1 EEF1E1 EEPD1 EFCAB7 EFHB EFL1 EGR1 EGR4 EHD2 EHF EID2 EIF1AD EIF1AX EIF2S1 EIF4A3 EIF4B EIF4E2 EIF4G2 EIF5A EIF5A2 EIF5B EIF6 ELAPOR1 ELAPOR2 ELAVL1 ELOVL6 EMC1 EMC3 EMC4 EME1 EMG1 EML6 ENO1 ENOX1 ENPP4 ENSA ENTPD3 ENY2 EPB41L3 EPHA10 EPHB2 EPHB3 EPM2AIP1 EPOR EPPK1 ERBB3 ERCC8 ERG28 ERLEC1 ERP29 ESCO2 ESR2 ESRRG ETV1 EVI5 EVPL EXO5 EXOC2 EXOC8 EXOG EXOSC1 EXOSC4 EXOSC5 EXOSC7 EXTL2 EYA3 EZH1 EZR F8 F9 FABP3 FAF1 FAHD1 FAM110B FAM111B FAM120A FAM133A FAM149B1 FAM161B FAM162A FAM216A FAM228A FAM229B FAM241B FAM81A FANCC FAR2 FARSA FASTKD3 FASTKD4 FAXC FBLIM1 FBXL14 FBXL2 FBXL20 FBXL22 FBXL4 FBXO16 FBXO22 FBXO28 FBXO3 FBXO32 FBXO38 FBXO4 FBXO40 FBXO5 FBXO9 FCGR2C FCRLA FDFT1 FDX1 FECH FEM1B FETUB FFAR4 FGF12 FGF13 FGF14 FH FHDC1 FHL2 FIBP FILIP1 FIS1 FNDC5 FOXC1 FOXP1 FPGT FRK FRMPD4 FSD1L FSHR FST FUBP1 FUCA1 FUNDC1 FUT6 FYRD1 G2E3 G3BP2 G6PC1 GABARAPL1 GABRA1 GABRA4 GABRA5 GABRB3 GABRD GABRG2 GAD2 GALK2 GALNT1 GALNT13 GALNT5 GALNT9 GAREM2 GARIN5A GARNL3 GATB GBE1 GDAP1 GDE1 GEMIN2 GEN1 GFAP GFM1 GFM2 GFPT1 GGCX GGH GGNBP2 GGPS1 GHITM GIMAP1 GINS4 GJA4 GK GLCCI1 GLMN GLOD4 GLRB GLRX GLRX2 GLRX3 GLRX5 GLS2 GM2A GMCL1 GMDS GMPS GNAL GNAS GNB5 GNL1 GNPDA2 GNPNAT1 GOLIM4 GOLM2 GOLPH3L GOLT1B GON7 GOPC GOSR2 GPAT4 GPATCH2 GPATCH3 GPCPD1 GPER1 GPN1 GPR158 GPR176 GPR22 GPR6 GPR63 GPR68 GPR85 GPX3 GRIN1 GRIN2A GRM8 GRPEL1 GSAP GSDMD GSKIP GSR GTF2B GTF2E2 GTF2IRD2 GTF3C3 GTF3C4 GTPBP4 GUCA2B GUCY1A2 GUF1 HABP4 HACD1 HACD3 HACE1 HADH HAO1 HAUS1 HAUS2 HBP1 HBQ1 HBS1L HCCS HDAC1 HDAC8 HDAC9 HDGFL3 HDIP1 HEATR3 HEATR5B HELQ HELZ HEMK2 HEPH HERC6 HEXB HEXIM1 HEY1 HGD HGSNAT HIBADH HIF1AN HIF3A HIKESHI HINT2 HIPK2 HMCES HMGB3 HMGCLL1 HMGN4 HNRNPA3 HNRNPM HOXA13 HOXA5 HOXD1 HOXD4 HPF1 HPS4 HPS6 HRAS HS3ST2 HS6ST2 HS6ST3 HSD17B1 HSD17B4 HSDL1 HSP90AB1 HSPA13 HSPB3 HTR2A HTRA2 HUNK HVCN1 HYAL3 HYAL4 ICA1 ICMT ID3 ID4 IDH3A IDH3B IDH3G IDI2 IDNK IFIT5 IFNAR1 IFT22 IFT25 IFT38 IFT52 IFT57 IFT80 IFT81 IGF1 IGFBP2 IGFBPL1 IGIP IGSF3 IL17RB IL1B IL24 IMMP1L IMMT IMP3 INA ING1 INIP INPP4A INSIG2 INSM2 INTS14 INTS4 INTS6L IQCF5 IQCH IQGAP3 IQSEC1 IQSEC2 IRAG2 IRF2BP2 IRGQ ISCA1 ITFG1 ITGB1BP1 ITPKB ITPR1 IVD JADE1 JAM3 JAZF1 JMJD1C JPT1 KALRN KAT5 KAT7 KATNAL1 KBTBD3 KBTBD8 KCNAB1 KCNAB2 KCND2 KCNE4 KCNF1 KCNIP4 KCNJ10 KCNJ15 KCNJ3 KCNK10 KCNMB2 KCNMB3 KCNN3 KCNQ3 KCNS2 KCNV1 KCTD16 KDELR3 KDM2B KDM5B KHDC1 KHDC3L KIAA0319 KIAA0319L KIF13A KIF2A KIF9 KIFAP3 KIR2DS3 KLB KLF12 KLHDC9 KLHL27 KLK7 KLRF1 KMO KMT5B KNG1 KPNA1 KPNA2 KPNA4 KRIT1 KRR1 KRT19 KRT222 KRT5 KRT82 L3MBTL2 LACTB LACTB2 LAMB1 LAMB3 LAMTOR3 LANCL1 LARP4B LBH LCAT LCMT2 LCORL LDAH LDHAL6A LDLRAD4 LEFTY1 LEO1 LEPROTL1 LGALS8 LGALSL LHX9 LIG3 LIMK1 LIN7A LIN7B LINGO3 LIPF LMBRD1 LMLN LMO4 LMO7 LNPK LNX1 LOC730098 LPAR3 LPCAT4 LPXN LRATD1 LRCH1 LRFN2 LRFN5 LRP10 LRP12 LRP4 LRPAP1 LRPPRC LRRC28 LRRC49 LRRC7 LSM12 LSM3 LSM4 LSM5 LSM8 LTBP4 LTN1 LYPD4 LYPD8 LYRM2 LYRM9 LYSMD1 LYSMD4 M6PR MAD2L1 MAD2L1BP MAGEH1 MAGEL2 MAGI1 MAGI3 MAGOHB MAL2 MALSU1 MAN1A2 MAP1LC3A MAP2K1 MAP2K2 MAP2K4 MAP2K5 MAP3K13 MAP3K7 MAP9 MAPK1 MAPK10 MAPK11 MAPK13 MAPK8 MAPK8IP2 MAPK9 MAPRE2 MARCHF1 MARCHF11 MARCHF2 MARCHF6 MARK1 MARS2 MASTL MAT2B MAZ MBD4 MBLAC2 MBNL2 MC4R MCCC2 MCHR1 MCM4 MCMBP MCTS1 MDGA2 MDH1B ME2 MEAF6 MECR MED12L MED14 MED6 MED7 MEF2C MEPE MESD METAP1 METTL13 METTL21A MEX3C MFN1 MFSD8 MGST3 MIA2 MIA3 MICALL2 MICU1 MID2 MIDEAS MIEF1 MINDY1 MINDY3 MIPOL1 MISO1 MKKS MKRN1 MKRN2 MLLT11 MLX MMAA MOB1A MOB4 MON2 MORF4L1 MOSPD2 MOXD1 MPDU1 MPHOSPH8 MPP1 MPPED1 MRE11 MRPL1 MRPL12 MRPL15 MRPL18 MRPL2 MRPL21 MRPL30 MRPL36 MRPL37 MRPL39 MRPL42 MRPL43 MRPL46 MRPL50 MRPL55 MRPL57 MRPL58 MRPS17 MRPS2 MRPS22 MRPS25 MRPS28 MRPS30 MRPS34 MRPS7 MRS2 MRTO4 MSANTD3 MSH2 MSH3 MSR1 MSRA MSRB2 MT1M MTAP MTCH2 MTERF4 MTF2 MTHFD1L MTHFSD MTMR2 MTMR7 MTMR9 MTPAP MTSS1 MTSS2 MUC1 MUC12 MVB12B MVD MVK MYB MYH11 MYO10 MYO19 MYO1D MYO5A MYO5B MYOZ2 MYOZ3 MYT1L MZF1 N4BP2L1 NAALADL1 NAB1 NACC2 NAMPT NANS NAP1L1 NAP1L5 NAPEPLD NARS2 NAV3 NBDY NCEH1 NCK1 NCOR2 NDFIP1 NDFIP2 NDN NDUFA1 NDUFA12 NDUFA7 NDUFAB1 NDUFAF3 NDUFAF4 NDUFAF5 NDUFB1 NDUFB2 NDUFB3 NDUFB5 NDUFB6 NDUFS1 NDUFS4 NDUFS7 NECAB1 NECAP1 NEDD9 NEGR1 NEK1 NEK11 NEK2 NEMF NETO1 NEUROD6 NFASC NFRKB NFS1 NFU1 NFX1 NFYB NGDN NGEF NHLRC3 NHP2 NID1 NIF3L1 NIFK NIPA1 NIPAL3 NIPAL4 NIPSNAP3B NKAIN1 NKAIN2 NKAPD1 NLN NME1 NMT2 NMU NNT NOA1 NOAZFP NOTCH2 NOX4 NPAS4 NPM1 NPM3 NPW NPY5R NQO2 NR1H3 NRDC NREP NRG1 NRP1 NRXN3 NSD2 NSG1 NSMCE2 NSUN3 NSUN4 NT5DC1 NTAQ1 NTHL1 NUBPL NUDCD3 NUDT11 NUDT16 NUDT18 NUDT2 NUDT21 NUDT6 NUDT7 NUDT9 NUF2 NUP50 NUP93 NUP98 NXPH2 OAZ2 OBI1 ODF2 OGFOD2 OLFM1 OLFM3 OLFM4 OPA1 OPN3 OPN5 OPRK1 OPRPN OR2L13 OR51B6 OR51I2 OR5P3 ORC3 ORC5 ORMDL2 OSBP OSBPL3 OSTC OTOGL OTUD3 OTUD4 OTULIN OXR1 OXSM P3H2 P4HA3 PABIR1 PABIR3 PACRG PADI1 PAFAH1B1 PAIP2 PALS1 PAM PAPPA PARN PARP2 PBDC1 PBXIP1 PCBD1 PCBP3 PCDH7 PCDHAC2 PCDHB14 PCDHB8 PCGF5 PCLO PCMT1 PCP4 PCSK1 PCYOX1L PDCD5 PDCD6IP PDE10A PDE12 PDE1A PDE5A PDE6H PDGFB PDIA3 PDK1 PDK2 PDK3 PDS5A PDSS1 PDZD2 PEBP1 PECAM1 PECR PEG3 PELO PELP1 PER3 PET117 PEX11B PEX13 PEX14 PEX16 PEX3 PEX7 PFDN1 PFDN4 PGAP1 PGD PGK1 PGM2L1 PGRMC1 PHAX PHF14 PHF20 PHF20L1 PHF23 PHYHIPL PI4K2A PIAS2 PICALM PIERCE2 PIGB PIGC PIGP PIGX PIK3R2 PIK3R4 PIKFYVE PIP4K2B PIP4P2 PIP5K1B PITHD1 PITPNA PKIB PLAAT1 PLCD3 PLCL2 PLCXD3 PLD1 PLEKHA5 PLEKHA8 PLEKHB2 PLK4 PLPBP PLPP6 PLS1 PLSCR1 PLXNA2 PLXNB1 PML PMM1 PMP2 PMPCB PNN PNO1 PNPLA4 POLDIP2 POLE3 POLE4 POLR1F POLR2C POLR2K POLR3B POLR3K POMP POP4 PORCN POU2AF1 PPARGC1B PPCS PPFIA2 PPID PPIH PPIL1 PPIP5K1 PPM1E PPM1L PPP1R12A PPP1R12B PPP1R14C PPP1R17 PPP1R21 PPP2CA PPP2R1B PPP2R2D PPP4R3B PPWD1 PRDM11 PREPL PRKAA2 PRKACA PRKACB PRKAG2 PRKAR1B PRKCD PRKN PRKRA PRLR PRMT5 PRMT7 PRMT8 PRNP PROK2 PRPF18 PRPF4 PRPS1L1 PRPS2 PRR12 PRR16 PRR3 PRR9 PRRC2C PRSS16 PRSS2 PRSS3 PSEN2 PSENEN PSKH2 PSMA2 PSMA5 PSMB2 PSMB3 PSMC4 PSMD1 PSMD12 PSMD13 PSME3 PSME3IP1 PSMG1 PSPC1 PTGR1 PTGR3 PTN PTP4A1 PTPN2 PTPN20 PTPN3 PTPRM PTPRN2 PTPRO PTPRR PUS7L PWP1 PWP2 PXDC1 QTMAN QTRT2 RAB11A RAB11FIP3 RAB11FIP4 RAB14 RAB18 RAB1A RAB28 RAB2A RAB3B RAB3C RAB40C RAB9B RABEP1 RABEPK RAD1 RAD18 RAD23B RAD51C RAE1 RALB RALGAPB RANBP3 RANBP9 RAP1GDS1 RAP2C RARB RARS1 RASA2 RASA3 RASGRF1 RBFOX1 RBFOX2 RBM18 RBM20 RBM26 RBM33 RBM45 RBM47 RBM8A RBMS1 RCHY1 RDX REEP1 REPS2 RER1 RET RETREG1 RETSAT RFC2 RFC4 RFT1 RFX4 RGMB RGS2 RGS4 RGS7 RHBDD1 RHBDD2 RHD RHEBL1 RHOF RHOH RIC8B RICTOR RIF1 RIMKLA RIMS1 RIOK1 RIOX2 RIPK2 RITA1 RLIG1 RMI2 RMND1 RNF111 RNF113A RNF14 RNF175 RNF24 RNF34 RNF8 RNFT2 RNGTT RNMT ROBO2 ROPN1B RPA1 RPA2 RPA3 RPAIN RPF2 RPGRIP1L RPH3A RPH3AL RPL35A RPP14 RPP25 RPP30 RPP40 RPRD1B RPS15A RPS27L RPS6 RPS6KC1 RPUSD2 RRAGA RRAGB RRAGC RRP36 RSAD2 RSL24D1 RSPH3 RSPO2 RSPRY1 RSRC1 RTF2 RTN4IP1 RTP1 RTP3 RUFY2 RUFY3 RUNDC1 RUNX2 RUSF1 RUVBL1 RWDD2A RWDD2B SAAL1 SACK1B SAMM50 SAMTOR SAP18 SARDH SC5D SCAMP1 SCAND3 SCG2 SCGB1A1 SCML4 SCN2B SCN8A SCRN3 SCYL3 SDC3 SDHAF2 SDHAF3 SDHAF4 SDHB SDHC SDR16C5 SEC22A SEC22C SEC23IP SEC61G SEC62 SEH1L SEL1L SELENOI SEMA6D SEMG1 SEMG2 SENP8 SEPHS1 SEPTIN1 SERINC3 SERPINE1 SERPINF1 SERTAD4 SERTM1 SESTD1 SETD3 SETDB1 SETMAR SETX SEZ6L2 SF3B5 SFTPD SGPP1 SGPP2 SH3KBP1 SH3RF2 SH3TC2 SHOC2 SHOX2 SHQ1 SHROOM3 SIAE SIGLEC7 SIGMAR1 SIK3 SIPA1L2 SIRT3 SIRT5 SIVA1 SKAP2 SKIC8 SLC10A7 SLC12A6 SLC16A14 SLC16A6 SLC16A7 SLC17A7 SLC19A1 SLC1A1 SLC1A6 SLC22A24 SLC25A11 SLC25A15 SLC25A18 SLC25A26 SLC25A27 SLC25A32 SLC25A4 SLC25A40 SLC27A4 SLC30A3 SLC30A5 SLC30A6 SLC35A3 SLC35B1 SLC35F3 SLC37A3 SLC39A12 SLC3A1 SLC52A3 SLC6A15 SLC6A19 SLC6A7 SLC7A2 SLC9A7 SLC9B2 SLFN5 SLIRP SLIT3 SLITRK5 SMAP1 SMAP2 SMARCA2 SMC2 SMC3 SMIM11 SMIM12 SMIM26 SMIM43 SMIM7 SMIM8 SMUG1 SMURF1 SMYD2 SMYD3 SNAP25 SNAP29 SNAPC3 SNAPC5 SNCA SND1 SNIP1 SNRPB2 SNRPD1 SNTG2 SNU13 SNX10 SNX12 SNX14 SNX2 SNX20 SNX24 SNX30 SNX4 SORCS3 SORD SPA17 SPAG16 SPAG7 SPATA18 SPATA24 SPATS2 SPCS2 SPHKAP SPIN1 SPINK2 SPINT2 SPOCK3 SPOPL SPP2 SPRYD4 SPTA1 SPTLC1 SPTLC2 SPTSSB SQLE SRD5A1 SRD5A3 SRP54 SRP72 SRPRA SRR SRRM2 SRSF12 SSBP1 SSBP2 SSH2 SST SSU72 ST3GAL3 ST3GAL6 ST6GALNAC5 ST7L ST8SIA1 ST8SIA2 ST8SIA3 ST8SIA4 ST8SIA5 STAM STAMBPL1 STAR STAT1 STAT4 STAU2 STC2 STK16 STK24 STK32C STKLD1 STMN1 STRAP STS STX12 STX17 STX6 STX7 STXBP5L SUB1 SUCLA2 SUCLG1 SULT4A1 SUMO1 SUPT16H SUPT4H1 SURF2 SUSD4 SUV39H2 SVIP SVOP SYAP1 SYCE1 SYN2 SYNCRIP SYNE1 SYNPO2 SYP SYT2 SZT2 TAC1 TADA1 TAF13 TAF8 TAGLN3 TAMM41 TANK TAS2R3 TASP1 TATDN1 TBC1D30 TBC1D7 TBC1D9 TBCC TBCEL TBR1 TBX3 TCEAL7 TCF3 TCF4 TCHH TCIRG1 TCTN3 TDO2 TDP1 TDRKH TEP1 TESPA1 TEX30 TFB1M TFCP2 TFDP2 TGFA TGFBRAP1 THAP3 THBS1 THEMIS THOC7 THRB THUMPD3 THYN1 TIFA TIGD2 TIMM10 TIMM10B TIMM17A TIMM23B TIMM8A TIMP3 TINF2 TIPRL TIRAP TJP2 TLCD5 TLE1 TLK2 TLL2 TM2D1 TM2D3 TM6SF1 TM6SF2 TM7SF2 TM9SF2 TM9SF3 TMA16 TMBIM4 TMEFF2 TMEM107 TMEM11 TMEM121 TMEM126A TMEM126B TMEM132B TMEM132D TMEM141 TMEM14C TMEM161B TMEM163 TMEM165 TMEM178B TMEM186 TMEM196 TMEM200A TMEM204 TMEM230 TMEM242 TMEM26 TMEM35A TMEM38A TMEM41B TMEM53 TMEM59 TMEM64 TMEM67 TMEM70 TMEM8B TMEM97 TMLHE TMOD1 TMPO TMX2 TMX4 TNFRSF21 TNRC6C TOM1L1 TOMM22 TOMM5 TOR1A TOR1AIP2 TOX TOX2 TOX4 TP53TG5 TPBGL TPGS2 TPK1 TPM2 TPM3 TPR TPSAB1 TRA2B TRAF5 TRAM1L1 TRAPPC1 TRAPPC2L TRAPPC3 TRDMT1 TRHDE TRIAP1 TRIM23 TRIM29 TRIM32 TRIM37 TRIM8 TRIQK TRMT10A TRMT1L TRMT6 TRO TRPM3 TRPM6 TRPM8 TRPV2 TSEN15 TSEN2 TSLIG1 TSLIG3B TSN TSPYL5 TSR2 TTBK2 TTC36 TTC39B TTC39C TTF1 TTK TTPAL TUBB TUBB3 TUBGCP2 TUBGCP5 TUSC3 TXNDC17 TXNDC9 TXNL4A TYMP TYRP1 TYW2 U2AF1L4 U2SURP UBA5 UBASH3B UBE2D1 UBE2D2 UBE2J1 UBE2M UBE2N UBE2V2 UBE2W UBE3B UBE3D UBE4B UBFD1 UBLCP1 UBQLN1 UBR2 UBXN10 UCHL1 UCHL5 UCKL1 UFSP2 UGT1A1 UGT2B15 ULBP2 UNC80 UQCC1 UQCC5 UQCR10 UQCRB UQCRFS1 USF1 USP22 USP25 USP27X USP45 USP46 USP8 UTP11 UTS2B VAMP1 VAMP2 VAMP3 VAPA VASH1 VCPIP1 VDAC1 VDAC3 VIM VIPR2 VIRMA VMA22 VPS18 VPS25 VPS26B VPS33B VPS36 VPS39 VPS41 VRK1 VRK3 VSIG10L VSNL1 VSTM4 VTA1 VTI1A VWDE WARS1 WARS2 WASHC3 WASHC5 WBP2NL WBP4 WDHD1 WDR3 WDR46 WDR48 WDR54 WDR89 WDR91 WIPF3 WT1 XPC XPR1 XRCC4 XRN1 XYLB YEATS4 YIF1B YIPF5 YLPM1 YRDC YWHAB YWHAZ ZAR1 ZBED11 ZBTB20 ZBTB33 ZBTB45 ZC2HC1A ZC3H12B ZC3H18 ZC3H7A ZC3H7B ZC3HC1 ZCCHC12 ZDHHC18 ZDHHC23 ZDHHC4 ZDHHC6 ZEB1 ZFAND6 ZFP36L1 ZFP36L2 ZFP37 ZFP91 ZFPM2 ZIC2 ZMAT2 ZMYND11 ZNF117 ZNF135 ZNF148 ZNF174 ZNF2 ZNF200 ZNF208 ZNF215 ZNF226 ZNF230 ZNF236 ZNF251 ZNF267 ZNF280C ZNF316 ZNF333 ZNF334 ZNF337 ZNF385D ZNF391 ZNF398 ZNF41 ZNF415 ZNF416 ZNF419 ZNF439 ZNF441 ZNF449 ZNF468 ZNF488 ZNF510 ZNF512 ZNF554 ZNF567 ZNF57 ZNF594 ZNF596 ZNF597 ZNF610 ZNF614 ZNF615 ZNF616 ZNF639 ZNF655 ZNF658 ZNF681 ZNF691 ZNF7 ZNF747 ZNF75D ZNF764 ZNF778 ZNF780A ZNF800 ZNF830 ZNHIT3 ZPR1 ZRANB3 ZSCAN9 ZSWIM7 ZWILCH ZWINT
Column: 41598_2018_20959_MOESM2_ESM.xlsx-Supplementary_Table_S5-Unnamed_17
Caption: Supplementary Dataset 1

Paper: PMC5859169 (part 1 of 4)
